Paper: PMC5474565 (part 1 of 2)
Source: Rummagene, which extracts columns of genes from supplementary tables. Genes are given as human symbols even where the study used another organism, and not in the table's order.

Column: onc2016488x2.xlsx-Table_S2_Mouse_Overlap-Source_Lists_converted_to_human_symbol_using_biomart_were_needed
Caption: Click here for additional data file
Genes (857): AAK1, AARS2, ABCB10, ABHD16A, ACAT2, ACBD3, ACIN1, ACTN4, ADAMTS15, ADAMTSL4, ADAR, ADGRA2, ADGRL2, ADIPOR1, ADORA1, AFF1, AFG1L, AGPAT1, AGPAT4, AGTRAP, AHRR, AIDA, AIF1, AIG1, AIP, AK4, AK9, AKAP1, AKIRIN2, AKR1A1, AKT3, ALDH9A1, AMD1, AMIGO2, ANK1, ANKHD1-EIF4EBP3, ANKRD11, ANKRD18A, ANKRD18B, ANKRD30BL, ANKRD45, ANKS1A, ANXA4, ANXA6, AP1B1, AP2M1, APLP2, ARAP1, ARF1, ARHGAP25, ARHGEF10, ARHGEF11, ARHGEF2, ARID1A, ARID1B, ARID4B, ARL8B, ARMC2, ARMC5, ARMH1, ARPC2, ARPC5, ARRB1, ASAP1, ASAP2, ASCC2, ASH2L, ASPM, ATF6B, ATG5, ATG7, ATP1A1, ATP1B1, ATP2B4, ATP6V1C1, B3GALNT2, B3GNT2, B3GNT7, B4GALT1, BAALC, BACH2, BAG6, BANP, BATF3, BCAN, BCL2, BCL9L, BEST1, BIN2, BIN3, BLTP3A, BMF, BMP8A, BMP8B, BRD3, BRD4, BRI3, BTBD9, C19orf81, C1orf105, C1orf162, C1orf56, C20orf96, C8orf44-SGK3, CA14, CACNA1E, CALM2, CALU, CAPN2, CAPZA1, CASQ1, CAT, CBY3, CC2D1B, CCDC12, CCDC149, CCDC200, CCDC25, CCDC71, CCL3, CCM2, CCM2L, CCN4, CCR2, CD164, CD300A, CD37, CD82, CDC14A, CDC27, CDC50A, CDC5L, CDC73, CDCA5, CDCP2, CDH23, CDK19, CDK6, CELF2, CEP170, CEP192, CEP350, CEP85, CEP85L, CEPT1, CERS2, CFAP141, CFLAR, CGN, CHMP5, CHST11, CHST13, CHSY1, CHURC1-FNTB, CIBAR1, CITED2, CMIP, CNIH4, CNN2, COG2, COL23A1, COMMD3, COPS7B, COQ2, COQ8A, CORO2B, COX19, COX20, COX7A2, CPT2, CREB3L2, CREG1, CS, CSRNP1, CSRP1, CTBP2, CTDSP2, CTNNB1, CXXC5, CYB5R5, CYP7B1, CYRIB, CYTH4, DAZAP2, DCAF5, DCANP1, DCK, DCLRE1C, DCPS, DCTN4, DDX39B, DECR1, DEDD2, DENND1A, DENND1B, DENND3, DENND4B, DERL1, DESI2, DGAT1, DGKG, DGKZ, DHRS9, DHX9, DIPK1A, DLG2, DMRT3, DMRTA2, DNAAF2, DNAJC15, DNAJC5B, DOCK8, DOK2, DOK3, DPH7, DPYSL2, DRC10, DRC9, DUSP3, DUSP6, E2F7, EDEM2, EEF1G, EEFSEC, EHBP1, EHD1, EIF3E, EIF4EBP1, EIF4G1, ELAPOR1, ELF1, ELMO1, ELOC, ENO1, ENTR1, EPB41L2, EPHX1, EPN1, ERI3, ERMP1, ESYT2, EVL, EXOC8, EXOSC3, EXOSC4, EZR, FAAP100, FADS2, FAF1, FAM107B, FAM168A, FAM20B, FAM228B, FAM89A, FANCE, FANK1, FAR2, FBXO28, FBXO5, FCGR2A, FCHO2, FCMR, FDFT1, FGD2, FHAD1, FHOD1, FKBP5, FLAD1, FLI1, FMNL1, FNBP1, FNDC3B, FOXD1, FOXD4, FOXP2, FPR1, FRS3, FSAF1, FSCN1, FUCA2, GABRR2, GALNT2, GATAD2B, GFI1, GGA1, GGA2, GLB1L, GLO1, GLUL, GNAQ, GNAT2, GNG7, GON4L, GPBP1L1, GPR132, GPR68, GRB2, GRK6, GSN, GTF3A, H2AC25, H6PD, HAUS6, HBEGF, HDAC9, HEATR1, HECTD3, HFM1, HGSNAT, HK3, HLA-DMB, HMGN3, HOXA9, HPCAL1, HPS4, HPS6, HRH2, HSH2D, HTR1B, IER5, IFNAR1, IGF2BP2, IKBKE, IL10, IL12RB2, IL17RA, IL21R, IL6R, ILRUN, INPP4A, INSR, INTS3, INTS7, INTS9, IPCEF1, IPO9, IQSEC1, IRAG2, IRAK1BP1, IRAK3, IRF2BP2, IRF8, ISG20L2, ITGA11, ITPKB, ITPR1, JAK2, JMJD1C, KANK1, KBTBD11, KCNAB2, KCNJ1, KCNJ5, KCNK5, KCNN2, KCNQ1, KCNQ5, KDM4C, KDM5B, KHDC4, KIAA1614, KIF21B, KIF26B, KLF10, KLF13, KLHDC9, KMT2A, LAMB3, LAPTM5, LAX1, LCP1, LCP2, LEMD2, LGALS12, LGALS8, LIN7A, LITAF, LMTK3, LOXL2, LRRC41, LRRFIP1, LRTOMT, LSM1, LYN, MACROD1, MACROH2A1, MAD1L1, MAK16, MAN1A1, MANBA, MAP1LC3B2, MAP3K1, MAP3K5, MAPKBP1, MARCHF3, MARCHF8, MATN2, MBP, MCM9, MCMDC2, MDGA1, MED13L, MED20, MED25, MED26, MEF2D, MEFV, MEX3A, MGAT1, MIDEAS, MINDY1, MLLT1, MOB3A, MORC1, MOV10, MPIG6B, MR1, MRFAP1, MRPL3, MRPL9, MRTFA, MT2A, MTARC2, MTCH1, MTFR2, MUTYH, MVB12B, MXI1, MYB, MYC, MYEOV, MYO1F, MYO1G, NACA, NACC2, NADK, NAGA, NARF, NAT9, NAV1, NBPF1, NBPF20, NBPF8, NCALD, NCF2, NCK2, NDRG1, NEK6, NELFB, NELFE, NEMP2, NFE2, NFE2L1, NFKBID, NHLH2, NID1, NLRC5, NLRP3, NOL4L, NOL6, NOP9, NR1D1, NR1H2, NR1H3, NRDC, NRGN, NSD1, NSL1, NSMAF, NT5DC2, NTPCR, NUCKS1, NUDT3, NUMB, NUP133, NUP210L, OAF, OARD1, OBSCN, ODAD4, OGFRL1, OGG1, ORC1, OSTM1, OTULINL, P2RX7, P4HTM, PACC1, PACSIN2, PAG1, PANX3, PARP1, PBX3, PBXIP1, PCDHGA1, PCM1, PCYOX1L, PDE3A, PDE7A, PDF, PDGFRB, PDSS2, PEBP4, PECAM1, PES1, PFDN2, PFKFB4, PGLS, PGM2, PHACTR2, PHF21A, PHGDH, PHIP, PHKG2, PHLPP1, PI4KB, PIGR, PIK3AP1, PIPOX, PITPNC1, PLA2G15, PLAGL2, PLB1, PLCG2, PLEC, PLEK, PLEKHA2, PLEKHO1, PLK3, PLPBP, PMVK, PNISR, PNKD, PNOC, PNPLA3, PNRC1, POC1A, POMK, PPARD, PPCDC, PPFIA4, PPIF, PPIL4, PPM1F, PPP2R5D, PPP3CC, PRAG1, PRCC, PRDM1, PRDM10, PRDX3, PRKCA, PRKCZ, PRKDC, PRKN, PRPF38B, PRSS36, PSD3, PSMA1, PSMB4, PTCRA, PTPN2, PTPN23, PTPRE, PTTG1IP, PUF60, PUM3, PXT1, PYCR2, QSOX1, QSOX2, RAB11FIP1, RAB31, RAB4A, RABGAP1L, RABGGTA, RAC1, RAD54L, RALGDS, RAPGEF1, RARA, RASSF5, RBBP5, RBM14-RBM4, RCAN2, RCHY1, RCL1, RCSD1, REEP3, REEP4, RELT, RFX5, RHEX, RHOBTB2, RHOG, RHOU, RNF122, RNF170, RNF220, RNF40, RNPEPL1, RPA3, RPL36AL, RPL5, RPRD2, RPS20, RPS6KA2, RPS9, RPTOR, RRM2B, RSL24D1, RSPH9, RUBCNL, RUNX1, RUNX2, RXRA, S100A11, S100A6, SAFB2, SAMD10, SASH1, SAXO1, SCAF11, SCAMP2, SCARA5, SCARB1, SCARB2, SCCPDH, SCYL3, SDCCAG8, SDE2, SELPLG, SEMA4A, SEMA6A, SENP6, SERPINB2, SETD7, SFMBT2, SFT2D2, SFT2D3, SFXN2, SH2B3, SH3BP5L, SH3GL1, SH3PXD2B, SHE, SHISAL2A, SHOX2, SIGMAR1, SIK3, SINHCAF, SKIC2, SLC10A4, SLC11A1, SLC12A3, SLC16A1, SLC17A5, SLC20A2, SLC22A16, SLC25A24, SLC25A44, SLC25A51, SLC29A1, SLC29A3, SLC2A9, SLC35F3, SLC35G2, SLC38A1, SLC38A12, SLC38A2, SLC39A14, SLC45A3, SLC45A4, SLC66A1, SLC6A6, SLC7A6, SLC9A8, SLCO3A1, SMAD3, SMAD7, SMAP2, SMARCA2, SMARCC2, SMG5, SMIM3, SMYD3, SNX16, SNX30, SOBP, SORL1, SORT1, SP9, SPIDR, SQLE, SRGAP2, SRGN, SRP9, SRRT, SRSF3, SSBP3, ST3GAL1, ST3GAL4, ST6GALNAC6, STIM1, STIMATE-MUSTN1, STK10, STK38, STT3A, STUM, STXBP3, SUN2, SUPT16H, SUSD6, SV2A, SYK, SYNGAP1, SYNGR2, SYNJ2, TACC1, TADA3, TAGAP, TAGLN2, TAP2, TARBP1, TBC1D14, TBC1D20, TBC1D2B, TBCC, TCF7L2, TDRD7, TEAD3, TEC, TENT4B, TENT5A, TESK2, TEX2, TFB2M, TFEB, TG, THBS3, THEMIS2, THSD7A, TIE1, TIPE2, TK2, TLE4, TLN1, TLR5, TM2D2, TM9SF4, TMEM123, TMEM242, TMEM53, TMEM87B, TNFAIP8, TNFRSF10B, TNIP1, TNN, TNPO1, TNR, TNS3, TOMM20, TOMM5, TOP1MT, TOR1AIP2, TP53BP2, TP73, TPM3, TPRN, TPT1, TRA2B, TRABD2A, TRAF3IP3, TRAM2, TRERF1, TRIB1, TRIM11, TRIM25, TRIM35, TRMT1L, TRPS1, TSNAX, TTC7B, TXLNA, TXNDC12, TXNRD2, UBAC1, UBAC2, UBAP2, UBASH3B, UBE2D2, UBE2L3, UBE2R2, UBTF, UBXN11, UCHL5, UCK2, UHMK1, UHRF2, UNC119, UQCC2, USF1, USP2, USP32, USP7, VAMP8, VARS1, VASH1, VAV3, VCPIP1, VEGFA, VIPR1, VOPP1, VPS11, VPS18, VPS45, VXN, WARS1, WDFY4, WDR26, WDR27, WDR5, WDR77, WIPF1, WT1, XPO5, XRN2, YIPF1, YPEL2, YWHAZ, ZBTB24, ZBTB5, ZC3H11A, ZC3H12D, ZC3H3, ZDHHC14, ZEB2, ZHX2, ZMIZ1, ZNF124, ZNF250, ZNF251, ZNF395, ZNF414, ZNF496, ZNF516, ZNF521, ZNF536, ZNF595, ZNF687, ZNF688, ZNF695, ZNF7, ZNF710, ZNF76, ZSCAN2, ZYX

Column: onc2016488x2.xlsx-Table_S2_Mouse_Overlap-Unnamed_1
Caption: Click here for additional data file
Genes (1391): AATF, ABCA10, ABCC4, ABCD2, ABHD10, ABHD12B, ABHD17B, ACAT1, ACBD4, ACP4, ACSF2, ACSL1, ACTN4, ADAM17, ADAM28, ADAM9, ADAMTSL4, ADAP1, ADARB1, ADD3, ADGRE1, ADGRE2, ADGRE5, ADIPOR2, AFF3, AGAP2, AHI1, AHRR, AIF1, AIRIM, AKAP11, AKAP8, AKAP8L, AKNA, AKR1A1, AKR7A2, AKT3, ALG5, AMD1, AMPD3, ANGEL2, ANGPT1, ANKH, ANKHD1-EIF4EBP3, ANKLE2, ANKMY2, ANKRD27, ANKRD28, ANKRD30BL, ANKRD33B, ANKRD40, ANKRD44, ANKRD46, ANO8, ANP32B, ANXA1, AP2A1, AP2S1, AP3B1, AP3D1, AP3M1, AP3M2, AP4E1, AP5B1, ARF1, ARGLU1, ARHGAP18, ARHGAP22, ARHGAP25, ARHGDIB, ARHGEF10, ARHGEF18, ARHGEF3, ARHGEF7, ARID1A, ARL11, ARL8A, ARL8B, ARMC1, ARMC9, ARPC2, ARPP19, ASAH1, ASH2L, ASPH, ASPHD2, ASS1, ATE1, ATF3, ATG10, ATG16L1, ATG3, ATP1A1, ATP6V1C1, ATP6V1G1, ATP6V1H, ATP8A2, ATP8B4, ATPSCKMT, ATRN, AVEN, AXL, AZIN1, AZIN2, B2M, B3GALNT2, BAALC, BAGE4, BAHCC1, BAX, BAZ2B, BCL2, BCL3, BCLAF1, BICRA, BIN3, BIRC6, BLOC1S6, BLVRB, BNIP2, BOP1, BPNT2, BRCA2, BRD4, BRME1, BTBD1, BUB1B, C11orf97, C19orf38, C19orf47, C2orf81, C3, C3orf80, C8orf34, C8orf44-SGK3, C8orf74, C9orf72, CAAP1, CAB39, CAB39L, CACNA1A, CAGE1, CAMKK2, CAP1, CAPNS1, CAPRIN1, CARD8, CARS2, CATSPERQ, CBL, CBLL1, CBX5, CCDC102A, CCDC117, CCDC122, CCDC127, CCDC148, CCDC149, CCDC152, CCDC200, CCDC25, CCDC60, CCDC61, CCDC71L, CCDC80, CCM2L, CCNA1, CCNI, CCNL1, CCPG1, CCR1, CCR3, CCSAP, CCT8, CD164, CD1C, CD300LB, CD38, CD48, CD70, CD72, CD9, CDC14A, CDC16, CDC25C, CDC27, CDC37, CDC42EP3, CDCA7, CDCA7L, CDH18, CDH23, CDK13, CDK6, CDKN2A, CEACAM18, CEACAM3, CEACAM4, CEBPA, CEBPG, CEBPZ, CELF2, CEP104, CEP350, CEP85, CERS2, CERS6, CFAP418, CGAS, CGGBP1, CHAMP1, CHD1, CHD7, CHD9, CHERP, CHMP5, CHP1, CHRAC1, CHRNB1, CHRNB3, CHSY1, CIAO2A, CIC, CKB, CKS2, CLASP2, CLDN10, CLEC2D, CLEC4G, CLIC4, CLK1, CLN5, CLN8, CLNS1A, CLYBL, CMC2, CNIH4, CNN2, CNOT7, CNTRL, COA5, COG3, COG4, COL22A1, COL4A2, COPA, COPS4, COPS5, COQ2, COX20, CPA6, CPAP, CPLANE1, CPQ, CPSF6, CPT1A, CRADD, CRLF3, CRLS1, CRTC3, CRYL1, CSDE1, CSGALNACT1, CSK, CSMD1, CSMD3, CTDP1, CTDSP2, CTHRC1, CTNNB1, CTU1, CUEDC1, CUL4A, CXCR4, CYP19A1, CYP7B1, CYSTM1, CYTH4, DAAM1, DAB2, DAG1, DAGLB, DAP, DAZAP2, DCAF8, DCC, DCLK1, DCP1B, DCSTAMP, DCTN4, DCUN1D2, DCXR, DDX21, DDX23, DDX39B, DDX50, DEDD2, DENND10, DENND1A, DENND2B, DENND2D, DENND3, DENND4A, DEPTOR, DGCR8, DHDDS, DHFR, DHRS12, DHX29, DHX9, DIAPH1, DIAPH3, DIDO1, DLEU7, DLG2, DMTF1, DNAAF11, DNAI4, DNAJC15, DNAJC5B, DNAJC7, DNAJC8, DNASE2, DNM2, DNMT1, DNMT3L, DOCK10, DOCK4, DOCK5, DOCK9, DOK2, DPF2, DPM1, DPYS, DPYSL2, DRAM2, DRC8, DRC9, DROSHA, DTNBP1, DTX4, DUSP22, DUSP3, DUSP6, DUT, DYNC1LI2, DYNLT2, DYRK1B, EBAG9, ECH1, ECSIT, EFR3A, EGR1, EID2B, EIF2S2, EIF3E, EIF3F, EIF3H, EIF3M, EIF4B, EIF4EBP1, EIF4G2, ELAVL1, ELF2, ELK4, ELL, ELMO2, ELOF1, EMB, EMC2, EMILIN2, EML6, ENO1, ENPP2, ENTPD1, ENTPD4, EP400, EPM2AIP1, EPS15L1, ERAP2, ERG, ERGIC2, ERI1, ERLIN1, ERN1, ESD, ESPL1, ESYT2, ETFB, ETNK1, ETV6, EXD3, EXOSC5, EYA3, F3, FABP5, FAH, FAM110B, FAM120B, FAM135B, FAM167A, FAM220A, FAM227B, FANK1, FARP1, FARSB, FASTKD3, FBXL13, FBXO16, FBXO25, FBXO33, FBXO5, FBXW7, FCGBP, FCGR2C, FER1L6, FFAR2, FGD3, FGF10, FLT1, FLT3LG, FNDC3A, FNDC3B, FNIP1, FNTA, FOS, FOSB, FOXJ3, FOXN2, FOXN3, FOXP1, FOXP2, FPR3, FRG1, FRG2, FRS3, FRY, FRYL, FSD2, FXR2, FYB1, FYRD1, G3BP2, GAB2, GABRR2, GANC, GATAD2A, GBP2, GDAP1, GDAP2, GDI2, GFI1, GGA1, GHR, GIGYF2, GIPC1, GLS, GLUL, GLYR1, GMFG, GML, GNA13, GNAQ, GNAS, GNG7, GNLY, GOLGA4, GOLGA7, GOLGA8M, GOLGA8O, GOLGA8R, GOLIM4, GP6, GPATCH2L, GPATCH8, GPC5, GPCPD1, GPR19, GRAMD2B, GRAP2, GSDMC, GSPT1, GSR, GTF2A1, GTF2E2, GTF2IRD2B, GTF3A, GTPBP2, H2AC16, H3-3B, H4C15, HADHA, HAUS8, HDIP1, HDLBP, HEATR3, HEATR6, HECTD1, HEXA, HFM1, HIPK1, HIPK3, HIVEP3, HLA-DMB, HMBOX1, HMGCS1, HMGN1, HMX3, HNRNPA3, HNRNPAB, HNRNPD, HNRNPLL, HNRNPUL1, HOMER1, HOOK2, HOXA9, HPS5, HRH2, HSPA8, HSPA9, HSPD1, HSPH1, ICA1, ICAM1, ICE1, IDO2, IFNAR2, IFNGR1, IFT54, IFT56, IFT80, IGF2BP2, IGF2R, IGSF23, IKZF1, IL12RB1, IL17RA, IL18, IL1RAP, IL31RA, IL4I1, IL7R, ILRUN, ING4, INO80, INPP5D, INSR, INTS14, INTS8, INTS9, IPO5, IQGAP1, IRAK3, IREB2, IRF2BP2, ISY1-RAB43, ITCH, ITGA4, ITM2B, ITPKC, ITPRID2, IVNS1ABP, JAML, JMJD1C, JOSD1, JRK, KANSL1, KAT6A, KATNAL1, KATNAL2, KBTBD2, KBTBD6, KCNC3, KCNE1, KCNIP1, KCNJ12, KCNN2, KCNQ1, KCNQ3, KCTD15, KCTD3, KDM2B, KHDC4, KHSRP, KIAA0319L, KIAA0825, KIF13B, KIF14, KIF21B, KIFC1, KIR3DL2, KLF10, KLF9, KLHL2, KLHL26, KLHL8, KLLN, KMT2A, KMT2C, KMT5A, KPNA3, KPTN, KRT8, LAMA3, LANCL2, LAP3, LATS2, LCP2, LDHA, LDLR, LDLRAD4, LEMD2, LETM1, LHFPL6, LIG4, LILRA1, LILRA2, LILRA5, LILRB2, LMBRD2, LMNB1, LMO2, LNX2, LONP1, LONRF1, LPCAT1, LRCH1, LRIF1, LRP12, LRRC37A, LRRC37A3, LRRC8D, LRTM3, LSM14A, LTBP4, LY6H, LYN, LYSMD2, LYST, LZTS1, MACROH2A1, MAG, MAN1A1, MANBAL, MAP1S, MAP2K3, MAP2K7, MAP3K1, MAPK6, MARCHF2, MARCHF6, MARK3, MARS2, MATR3, MAU2, MAX, MBNL2, MBOAT7, MBP, MCM9, MCMDC2, MCOLN1, MCPH1, MCUR1, MED10, MED12L, MED13L, MED20, MEF2C, MEF2D, MEGF8, MEMO1, METTL17, MFHAS1, MFSD1, MIA3, MICU2, MIDEAS, MIER2, MKLN1, MKNK2, MLLT1, MOB1A, MOB3B, MORC3, MORF4L1, MPIG6B, MPO, MPV17, MR1, MRFAP1, MRPL15, MRPL33, MRPL36, MRPS28, MRPS31, MS4A15, MSC, MSRA, MTDH, MTF1, MTHFD2, MTMR12, MTMR6, MTMR9, MTRF1, MTUS2, MXD1, MXI1, MYB, MYBL1, MYCBP2, MYH14, MYL12A, MYO10, MYO16, MYO1F, MYO9B, MYOM2, N4BP2, NAA50, NADK2, NAIP, NAP1L1, NAPB, NAV1, NAXD, NBN, NBPF1, NBPF20, NBPF8, NCALD, NCAPH2, NCBP2, NCOA2, NDC1, NDUFAF6, NDUFC1, NECTIN2, NEIL2, NEK3, NEK7, NEK9, NEMP2, NEXN, NF1, NFATC1, NFE2L3, NFIL3, NFIX, NFKBID, NINJ2, NKAIN3, NLE1, NLRP12, NLRP2, NLRP4, NLRP6, NMD3, NOD1, NOP16, NOP58, NOTCH2, NPR2, NPR3, NQO2, NR3C1, NR6A1, NREP, NRF1, NRG1, NRIP1, NSD1, NSD3, NSUN2, NT5C2, NT5C3A, NUBP1, NUCKS1, NUDCD1, NUDT15, NUDT5, NUFIP1, NUGGC, NUMB, NUMBL, NUP37, NUP54, NUP58, NXF1, OARD1, OCSTAMP, ODAD1, OGA, OLFM2, OPTN, ORC2, OSBPL8, OSM, OTULIN, OTULINL, OXCT1, OXGR1, OXR1, P2RX1, P2RX7, PABPC1, PAF1, PAG1, PAICS, PAIP1, PAK2, PAM16, PARL, PARN, PARP4, PARP8, PBK, PBLD, PBRM1, PCBD2, PCCA, PCDHGA1, PCF11, PCID2, PCM1, PCMTD1, PDCD2L, PDE12, PDE3A, PDE7A, PDIK1L, PDLIM2, PDS5B, PDXDC1, PDZD2, PEBP4, PET117, PEX2, PGAP2, PGBD2, PGD, PGPEP1, PHF21A, PHIP, PHKB, PHLPP1, PIAS1, PID1, PIGBOS1, PIGF, PIH1D2, PIK3C2A, PIK3R6, PINX1, PIP4P2, PIPOX, PITPNC1, PITX1, PIWIL2, PKIB, PKM, PLA2G4A, PLAUR, PLCB4, PLEC, PLEK, PLEKHA2, PLEKHF1, PLEKHG2, PLEKHG7, PLIN3, PLK3, PLVAP, PMAIP1, PMS2, PNKD, PNKP, PNO1, PNOC, PNRC2, POFUT3, POLDIP3, POLG, POLR3A, POMP, POU2F2, PPARG, PPAT, PPIF, PPM1B, PPP1CC, PPP1R13L, PPP1R14C, PPP1R8, PPP2CB, PPP2R2A, PPP2R3A, PPP3CA, PPP3CC, PPP6R1, PPP6R3, PRAG1, PRC1, PRICKLE1, PRKCB, PRKCE, PRKD2, PRKDC, PRLR, PROSER1, PRP4K, PRPF19, PRPF38B, PRPF39, PRR36, PRUNE2, PSD3, PSIP1, PSMA1, PSMA3, PSMA6, PSMB7, PSMD1, PSME3IP1, PSMG3, PSPC1, PTDSS1, PTGER4, PTGES3, PTPN14, PUM3, PURB, PXK, PYGM, QNG1, QSER1, QTGAL, R3HCC1, RAB21, RAB27A, RAB29, RAB2A, RAB37, RAB40C, RAB43, RAD1, RAD21, RAD54B, RANBP3, RAP2A, RASA3, RASSF2, RB1, RB1CC1, RBKS, RBL1, RBM14-RBM4, RBM26, RCAN1, REEP1, REEP3, REEP4, RELB, RETREG1, REV3L, RFTN1, RFX1, RFX2, RFXAP, RGCC, RGPD1, RGSL1, RHEB, RHOBTB3, RIDA, RIMOC1, RIMS2, RIOK3, RMDN1, RNF103-CHMP3, RNF114, RNF13, RNF169, RNF175, RNF38, RNF7, RNLS, ROCK1, ROR2, RP1L1, RPF1, RPH3AL, RPL11, RPL21, RPL5, RPL7, RPS19, RPS20, RPS29, RPS6KA5, RRAS, RREB1, RRP12, RRP8, RSBN1, RSL24D1, RUBCN, RUMY2, RUMY3, RUMY4, RUNX1, RUNX2, RXFP2, RXRB, S100A11, S1PR4, SACS, SAE1, SAFB2, SAMD12, SAP18, SAR1A, SATB1, SATB2, SBF2, SBNO2, SCAF11, SCARA5, SCLT1, SCRIB, SDC2, SDCBP, SDF2, SEC31A, SELENOF, SELPLG, SENP5, SENP6, SEPHS2, SERF2, SERPINE3, SERTAD2, SETD2, SETD7, SETMAR, SETX, SFMBT2, SFPQ, SFT2D3, SFTPC, SGTA, SH2D4A, SH3BP2, SH3GL1, SH3RF2, SH3RF3, SHANK1, SHANK2, SHC4, SHQ1, SIAH3, SIGLEC8, SIN3B, SINHCAF, SIPA1L3, SIRT2, SIRT5, SIRT6, SLC11A1, SLC12A7, SLC13A3, SLC16A1, SLC18A1, SLC1A3, SLC1A4, SLC20A2, SLC25A15, SLC25A19, SLC25A23, SLC25A37, SLC25A44, SLC27A1, SLC2A1, SLC30A5, SLC35F2, SLC36A4, SLC38A1, SLC38A10, SLC38A2, SLC39A10, SLC3A2, SLC43A1, SLC44A1, SLC44A2, SLC46A3, SLC48A1, SLC7A1, SLCO5A1, SLTM, SLX9, SMAP2, SMARCA4, SMARCAL1, SMARCC2, SMC6, SMURF1, SMYD3, SNPH, SNRNP70, SNTB1, SNTG1, SNX14, SNX16, SNX5, SOD1, SORT1, SOS2, SP3, SPAG1, SPART, SPATA13, SPATA6L, SPEF2, SPG21, SPI1, SPIDR, SPINT2, SPTBN4, SRGAP2C, SRGN, SRSF4, SRSF7, SSH2, ST13, ST14, ST3GAL3, ST6GAL1, ST7L, ST8SIA5, STARD13, STARD3NL, STAU2, STK3, STK38L, STMN1, STMP1, STRAP, STX11, STX12, SUB1, SUCLA2, SUGP1, SUGP2, SUGT1, SUPT16H, SWSAP1, SYCE2, SYF2, SYK, SYNGR4, SYT3, TACC1, TADA3, TAF2, TANK, TAOK1, TAOK3, TARBP1, TARS1, TBC1D2B, TBC1D4, TBC1D5, TBC1D7, TBC1D8, TCEA1, TDRD3, TEX10, TEX30, TFAM, TFB2M, TFDP1, TGDS, TGFBR1, THAP1, THUMPD3, TIGD4, TIMM23B, TIPE1, TIPE2, TK2, TLR2, TM2D2, TM9SF3, TM9SF4, TMBIM6, TMCO1, TMED5, TMED8, TMEM116, TMEM126A, TMEM131, TMEM209, TMEM238, TMEM242, TMEM255B, TMEM268, TMEM272, TMEM64, TMEM68, TMF1, TMTC4, TMX1, TNFRSF10B, TNFRSF10D, TNFSF12, TNFSF13B, TNFSF14, TNFSF9, TNKS, TNPO1, TOP1, TOP1MT, TOP2B, TOR1AIP2, TOX, TPM4, TPP2, TPT1, TPTEP2-CSNK1E, TRA2B, TRAPPC10, TRAPPC6A, TRAPPC6B, TRAPPC9, TRIB3, TRIM25, TRIM33, TRIM35, TRIO, TRMT10C, TRMT11, TRPC4, TRPM4, TRPS1, TSEN2, TSEN54, TSGA10, TSHZ3, TSNARE1, TSPAN16, TSPAN3, TSPOAP1, TTC28, TTC32, TTC33, TUBA1B, TUBB1, TUBGCP3, TUT4, TXK, TXNDC11, TXNDC9, TYK2, U2AF2, UBA52, UBALD2, UBC, UBE2D3, UBE2V2, UBE2W, UBE4A, UBL3, UBP1, UBR4, UBR5, UBTF, UBXN2B, UCHL5, UFM1, UGT3A2, UHRF1, UHRF2, UIMC1, UNC5C, UNC5D, UNC93B1, UPF1, UQCRB, URAD, URI1, USP12, USP22, USP24, USP3, USP31, USP32, USP34, USP4, USP47, USP48, USP7, USPL1, VAPA, VAV3, VCAM1, VDAC3, VEZF1, VMP1, VPS13B, VPS35, VPS36, VPS45, VPS53, VRK3, VWA3B, VWA8, VXN, WASF1, WDPCP, WDR27, WDR43, WDR70, WDR75, WDR77, WDR87, WNK1, WRNIP1, WT1, WWP1, XAB2, XKR6, XPC, XPO4, XPO6, XRCC1, XRCC5, XRRA1, YARS1, YBX1, YEATS2, YIF1B, YWHAZ, ZBTB10, ZBTB2, ZBTB40, ZBTB43, ZBTB7A, ZC3H10, ZC3H12D, ZC3H13, ZC3H15, ZC3H3, ZC3H4, ZC3H8, ZC3HAV1, ZCCHC7, ZCCHC8, ZDHHC20, ZEB2, ZFAND1, ZFAT, ZFP36L2, ZFR, ZMIZ1, ZMYM2, ZMYND11, ZNF219, ZNF280D, ZNF296, ZNF324, ZNF34, ZNF451, ZNF490, ZNF507, ZNF546, ZNF574, ZNF595, ZNF622, ZNF706, ZNF77, ZNF780A, ZNF800, ZNF804A, ZNG1A, ZNG1E, ZSWIM4, ZSWIM9, ZXDC, ZYX, ZZZ3

Column: onc2016488x2.xlsx-Table_S2_Mouse_Overlap-Unnamed_2
Caption: Click here for additional data file
Genes (111): ANKIB1, ARID1B, ARID2, ATAD2B, B4GALT6, BAZ1A, BAZ2B, C8orf44-SGK3, CDK13, CDK17, CDK6, CDKN1B, CENPV, CHD2, CNOT6L, CREBZF, CRLF3, CYTIP, DCUN1D1, DOCK8, EIF2A, EPM2AIP1, ERBIN, EYA1, FBXL14, FCHO2, FNDC3A, GABPB1, GDA, GFI1, HECTD1, HERPUD2, HIPK3, HJURP, HOXA10, HOXA3, HOXA7, HOXA9, HPGD, JMJD1C, KIF11, KLHL28, KRIT1, LPAR6, MARCHF7, MBNL1, MED13L, MEIS1, METTL5, MGAT2, MPPE1, MSL2, MTDH, MYB, NAA16, NCOR1, NIPBL, ORMDL1, PCMTD1, PDE3B, PDS5A, PGK1, PHIP, PHTF1, PIGL, PMS1, PTGR3, PURB, RAP1GDS1, RDX, REEP3, REV1, REXO1, RNF220, RREB1, RSBN1L, RUNX2, SENP6, SERP1, SESN1, SFI1, SGK3, SIX1, SIX4, SLMAP, SLTM, SMC4, SNX13, SNX9, ST8SIA4, STXBP5, TCF12, TMEM181, TMEM267, TNPO1, TOGARAM1, TOP2B, TRIM59, TRPM8, TSC22D2, TSHZ1, UBE2K, UBE3A, UGT1A1, VCPIP1, VPS54, WAC, WNK1, ZBTB1, ZBTB25, ZNF800

Column: onc2016488x2.xlsx-Table_S2_Mouse_Overlap-Unnamed_3
Caption: Click here for additional data file
Genes (141): AAK1, ADAM10, ARHGAP25, ARHGEF6, ARID1B, ARID4B, BCAT1, BCL2, BCL7A, BMP2K, BMPR1A, BRD2, BTG1, CACNB4, CAMK2D, CD96, CDK14, CDK6, CHD2, CHD9, CHST11, CLEC9A, CPEB2, CPNE8, CTBP2, CYTIP, DDHD1, DDX5, DPYSL2, DUSP6, DYRK1A, EBF1, EEA1, ELOVL6, EP300, ERG, ESYT2, ETV6, FAM53B, FAM78A, FLT3, FMNL2, FRYL, FUT4, GALNT2, GGPS1, GNAQ, GOLPH3, GREM1, H2BC14, H3C15, HIPK3, HIVEP2, HMGA2, HMX3, HNRNPF, HNRNPK, HOOK3, HOXA10, HOXA7, HOXA9, IGF1R, IKZF2, ISL2, ITGA4, ITGB8, JMJD1C, KCMF1, KCNQ5, KDM6A, KIF18A, KLF3, KLRK1, LARP1, LMO2, MACROH2A1, MEF2C, MEIS1, NIN, NIPBL, OTUD4, PAN3, PBX3, PCDHGC5, PDE3B, PDE4DIP, PHIP, PITPNC1, PLEKHO1, PLXDC2, POLR1F, PPFIBP1, PPM1L, PPP2R5C, PRKCE, PROM1, PRSS12, PSMA1, PTGER4, PTPRR, QKI, RAP2B, RASSF3, RDX, REEP3, RHOH, RNF170, RNF220, RUNX2, SATB1, SENP6, SETD5, SIAH2, SLC38A1, SMAD1, SNX5, SPEN, SPN, SPRY2, SSBP2, STAG2, STK39, TAPT1, TBC1D14, TGFBR2, TNRC18, TRHDE, TRIB2, TSC22D2, TWIST1, UBASH3B, WNK1, WRNIP1, XYLT1, ZBTB10, ZC3H12C, ZCCHC2, ZEB2, ZFP36L2, ZHX2, ZMYND8

Column: onc2016488x2.xlsx-Table_S2_Mouse_Overlap-Overlap_names
Caption: Click here for additional data file
Genes (17): ARID1B, C8orf44-SGK3, CDK6, DOCK8, FCHO2, GFI1, HOXA9, JMJD1C, MED13L, MYB, PHIP, REEP3, RNF220, RUNX2, SENP6, TNPO1, VCPIP1

Column: onc2016488x2.xlsx-Table_S2_Mouse_Overlap-Unnamed_7
Caption: Click here for additional data file
Genes (32): AAK1, ARHGAP25, ARID1B, ARID4B, BCL2, CDK6, CHST11, CTBP2, DPYSL2, DUSP6, ESYT2, GALNT2, GNAQ, HOXA9, JMJD1C, KCNQ5, MACROH2A1, PBX3, PHIP, PITPNC1, PLEKHO1, PSMA1, REEP3, RNF170, RNF220, RUNX2, SENP6, SLC38A1, TBC1D14, UBASH3B, ZEB2, ZHX2

Column: onc2016488x2.xlsx-Table_S2_Mouse_Overlap-Unnamed_8
Caption: Click here for additional data file
Genes (27): BAZ2B, C8orf44-SGK3, CDK13, CDK6, CRLF3, EPM2AIP1, FNDC3A, GFI1, HECTD1, HIPK3, HOXA9, JMJD1C, MED13L, MTDH, MYB, PCMTD1, PHIP, PURB, REEP3, RREB1, RUNX2, SENP6, SLTM, TNPO1, TOP2B, WNK1, ZNF800

Column: onc2016488x2.xlsx-Table_S2_Mouse_Overlap-Unnamed_9
Caption: Click here for additional data file
Genes (35): ARHGAP25, BCL2, CDK6, CHD9, DPYSL2, DUSP6, ERG, ESYT2, ETV6, FRYL, GNAQ, HIPK3, HMX3, HOXA9, ITGA4, JMJD1C, LMO2, MACROH2A1, MEF2C, PHIP, PITPNC1, PRKCE, PSMA1, PTGER4, REEP3, RUNX2, SATB1, SENP6, SLC38A1, SNX5, WNK1, WRNIP1, ZBTB10, ZEB2, ZFP36L2

Column: onc2016488x2.xlsx-Table_S2_Mouse_Overlap-Unnamed_10
Caption: Click here for additional data file
Genes (225): ACTN4, ADAMTSL4, AHRR, AIF1, AKR1A1, AKT3, AMD1, ANKHD1-EIF4EBP3, ANKRD30BL, ARF1, ARHGAP25, ARHGEF10, ARID1A, ARL8B, ARPC2, ASH2L, ATP1A1, ATP6V1C1, B3GALNT2, BAALC, BCL2, BIN3, BRD4, C8orf44-SGK3, CCDC149, CCDC200, CCDC25, CCM2L, CD164, CDC14A, CDC27, CDH23, CDK6, CELF2, CEP350, CEP85, CERS2, CHMP5, CHSY1, CNIH4, CNN2, COQ2, COX20, CTDSP2, CTNNB1, CYP7B1, CYTH4, DAZAP2, DCTN4, DDX39B, DEDD2, DENND1A, DENND3, DHX9, DLG2, DNAJC15, DNAJC5B, DOK2, DPYSL2, DRC9, DUSP3, DUSP6, EIF3E, EIF4EBP1, ENO1, ESYT2, FANK1, FBXO5, FNDC3B, FOXP2, FRS3, GABRR2, GFI1, GGA1, GLUL, GNAQ, GNG7, GTF3A, HFM1, HLA-DMB, HOXA9, HRH2, IGF2BP2, IL17RA, ILRUN, INSR, INTS9, IRAK3, IRF2BP2, JMJD1C, KCNN2, KCNQ1, KHDC4, KIF21B, KLF10, KMT2A, LCP2, LEMD2, LYN, MACROH2A1, MAN1A1, MAP3K1, MBP, MCM9, MCMDC2, MED13L, MED20, MEF2D, MIDEAS, MLLT1, MPIG6B, MR1, MRFAP1, MXI1, MYB, MYO1F, NAV1, NBPF1, NBPF20, NBPF8, NCALD, NEMP2, NFKBID, NSD1, NUCKS1, NUMB, OARD1, OTULINL, P2RX7, PAG1, PCDHGA1, PCM1, PDE3A, PDE7A, PEBP4, PHF21A, PHIP, PHLPP1, PIPOX, PITPNC1, PLEC, PLEK, PLEKHA2, PLK3, PNKD, PNOC, PPIF, PPP3CC, PRAG1, PRKDC, PRPF38B, PSD3, PSMA1, PUM3, RBM14-RBM4, REEP3, REEP4, RPL5, RPS20, RSL24D1, RUNX1, RUNX2, S100A11, SAFB2, SCAF11, SCARA5, SELPLG, SENP6, SETD7, SFMBT2, SFT2D3, SH3GL1, SINHCAF, SLC11A1, SLC16A1, SLC20A2, SLC25A44, SLC38A1, SLC38A2, SMAP2, SMARCC2, SMYD3, SNX16, SORT1, SPIDR, SRGN, SUPT16H, SYK, TACC1, TADA3, TARBP1, TBC1D2B, TFB2M, TIPE2, TK2, TM2D2, TM9SF4, TMEM242, TNFRSF10B, TNPO1, TOP1MT, TOR1AIP2, TPT1, TRA2B, TRIM25, TRIM35, TRPS1, UBTF, UCHL5, UHRF2, USP32, USP7, VAV3, VPS45, VXN, WDR27, WDR77, WT1, YWHAZ, ZC3H12D, ZC3H3, ZEB2, ZMIZ1, ZNF595, ZYX

Column: onc2016488x2.xlsx-Table_S2_Mouse_Overlap-Unnamed_11
Caption: Click here for additional data file
Genes (19): ARID1B, CDK6, CHD2, CYTIP, HIPK3, HOXA10, HOXA7, HOXA9, JMJD1C, MEIS1, PDE3B, PHIP, RDX, REEP3, RNF220, RUNX2, SENP6, TSC22D2, WNK1

Column: onc2016488x2.xlsx-Table_S2_Mouse_Overlap-Unnamed_12
Caption: Click here for additional data file
Genes (12): C8orf44-SGK3, CDK6, GFI1, HOXA9, JMJD1C, MED13L, MYB, PHIP, REEP3, RUNX2, SENP6, TNPO1

Column: onc2016488x2.xlsx-Table_S2_Mouse_Overlap-Unnamed_13
Caption: Click here for additional data file
Genes (18): ARHGAP25, BCL2, CDK6, DPYSL2, DUSP6, ESYT2, GNAQ, HOXA9, JMJD1C, MACROH2A1, PHIP, PITPNC1, PSMA1, REEP3, RUNX2, SENP6, SLC38A1, ZEB2

Column: onc2016488x2.xlsx-Table_S2_Mouse_Overlap-Unnamed_14
Caption: Click here for additional data file
Genes (7): CDK6, HOXA9, JMJD1C, PHIP, REEP3, RUNX2, SENP6

Column: onc2016488x2.xlsx-Table_S2_Mouse_Overlap-Unnamed_15
Caption: Click here for additional data file
Genes (9): ARID1B, CDK6, HOXA9, JMJD1C, PHIP, REEP3, RNF220, RUNX2, SENP6

Column: onc2016488x2.xlsx-Table_S2_Mouse_Overlap-Unnamed_16
Caption: Click here for additional data file
Genes (9): CDK6, HIPK3, HOXA9, JMJD1C, PHIP, REEP3, RUNX2, SENP6, WNK1
